Paper: PMC11941277
Source: Rummagene, which extracts columns of genes from supplementary tables. Genes are given as human symbols even where the study used another organism, and not in the table's order.

Column: aging-v8-e67632-s001.docx-2-Unnamed_0
Genes (5): C4A, C6, C3, C2, C5

Column: aging-v8-e67632-s001.docx-3-Unnamed_0
Genes (6): C4A, C6, C3, BRI3, C5, C2
